Paper: PMC12153789
Gene lists read by software from the paper's tables and supplementary files (Rummagene). Names were converted to human gene symbols, whatever the organism studied; row order is not kept.

Column: animals-15-01673.nxml-Table_2-Genes
Genes (5): GAPDH HSPA1A HSPD1 IL4 SOD1
